Paper: PMC12124002
Source: Rummagene, which extracts columns of genes from supplementary tables. Genes are given as human symbols even where the study used another organism, and not in the table's order.

Column: 12916_2025_4140_MOESM1_ESM.docx-1-ASXL1
Genes (5): BCOR, BCORL1, BRCC3, DNMT3A, GNB1

Column: 12916_2025_4140_MOESM1_ESM.docx-1-IDH1
Genes (5): IDH2, JAK2, KDM6A, KRAS, MPL

Column: 12916_2025_4140_MOESM1_ESM.docx-1-NRAS
Genes (5): PPM1D, PTPN11, RUNX1, SETDB1, SF3B1

Column: 12916_2025_4140_MOESM1_ESM.docx-2-Gene
Genes (23): ASXL1, BCOR, BCORL1, BRCC3, DNMT3A, GNB1, IDH1, IDH2, JAK2, KDM6A, KRAS, MPL, NRAS, PPM1D, PTPN11, RUNX1, SETDB1, SF3B1, SMC1A, STAG2, TET2, U2AF1, ZRSR2

Column: 12916_2025_4140_MOESM1_ESM.docx-9-Gene_name
Genes (14): ASXL1, DNMT3A, IDH1, IDH2, JAK2, KDM6A, PPM1D, PTPN11, RUNX1, SF3B1, STAG2, TET2, U2AF1, ZRSR2

Column: 12916_2025_4140_MOESM1_ESM.docx-12-Mutation; 12916_2025_4140_MOESM1_ESM.docx-12-Mutation_1
Genes (6): ASXL1, DNMT3A, RUNX1, STAG2, STUB1, TET2

Column: 12916_2025_4140_MOESM1_ESM.docx-18-Gene
Genes (5): ASXL1, DNMT3A, NRAS, PPM1D, TET2
